Paper: PMC6202229 (part 2 of 2)
Source: Rummagene, which extracts columns of genes from supplementary tables. Genes are given as human symbols even where the study used another organism, and not in the table's order.

Column: NIHMS954016-supplement-Sup_Table_3.xlsx-C-BERST_Telomere_IDs-Unnamed_3
Caption: are strongly enriched in the sgTelo sample relative to sgNS (H/M) (Fig. 1b and **Supplementary Table 3**)
Genes (52): RBBP8, FANCD2, ATR, TERF2IP, BLM, FANCA, RNF216, PML, SLX4IP, STN1, RACGAP1, MCM10, TOP3A, RMI1, NAB1, TINF2, TOPBP1, ZNF827, ERCC1, BARD1, NR2F2, ERCC4, PIAS1, TERF1, FANCM, LEMD2, RPA2, SLX4, PRC1, CTC1, BRCA1, RPA3, WRN, TRIM27, NBN, SMARCAL1, MRE11, RAD50, ZBTB20, RPA1, TONSL, FANCI, PDCD6IP, NAB2, SMC5, SGO2, HMBOX1, CCNF, NACC1, SP100, BRIP1, POT1

Column: NIHMS954016-supplement-Sup_Table_1.xlsx-Identified_proteins_by_LFQ-Unnamed_1; NIHMS954016-supplement-Sup_Table_6.xlsx-Supplementary_Figure_4-Sup_Figure_4d
Caption: been reported to be telomere-associated or otherwise linked to telomere function (Supplementary Fig. 4d, **Supplementary Tables 1**)
Genes (786): SNW1, RBM27, STRBP, ABCD3, WDR18, NUMA1, SUPT5H, RAD21, TSLIG3A, SLC25A10, KIF20A, RPL11, PHB1, RNF20, DDX41, LMNB1, DDX5, HMBOX1, WDR75, RNF168, LARP4, SMARCA4, ELAVL1, RBM7, SNRPD1, COL1A1, POT1, ERCC3, NDUFA9, HSPA1B, SNRPA, RPL7, POLR2B, HSPB1, TUBA1C, KDM2A, BRIX1, WDR33, DHRS2, RPLP0, PWP2, AKAP8L, SCAF11, PCBP2, RPS9, NIFK, TRRAP, FUBP1, CDC73, RPS4X, LMNB2, SRBD1, RPL39, HSPA9, NUP85, ZC3H11A, INTS12, KIFC1, RPS24, TRIP12, BMS1, APOBEC3C, TOP3A, SLC16A1, SUPT6H, CDC20, RPN2, MDN1, SNRNP70, EWSR1, TAF2, USP10, RPL5, HSD17B10, RECQL, CENPB, UBTF, CBX5, RPL36, NCAPD3, ADNP, PRP4K, DYNLL1, PTBP3, MSL1, POLDIP3, EIF2S1, PYCR1, OIP5, RPS14, NCBP1, NDUFA10, LEMD2, SART1, BAZ2A, RPS15A, CPSF6, DDX46, SF3B2, RPL17, RPS27A, DAZAP1, NCOA5, INTS1, SENP3, RBM39, URB1, BAZ1B, RUVBL1, CPSF3, BAG2, ATAD5, NONO, CBFB, KRI1, RRS1, POLR1A, POLR2A, SMPD4, NOC3L, THOC2, XRCC6, RPL27, CDC27, RRP1B, ISG20L2, SF3B6, RPS23, RPS11, FXR2, RPL35, ZNF148, NES, HNRNPF, CPSF7, CHD4, RFC1, GNL3L, DDX1, HNRNPDL, SUGP2, ELOA, OGT, GRWD1, RPL6, GEMIN4, SLX4IP, HADHB, HNRNPR, REXO4, KMT2A, MAGEB2, RACGAP1, CENPF, RBM5, SLTM, DHX38, ZMYM1, H3C1, ILF2, PDCD11, TOE1, POLE, ICE1, EIF4A3, SNRPB, PYCR2, DDX39B, SMARCAL1, RUVBL2, RBM12B, FBL, SMARCA1, CHD7, HNRNPD, SERBP1, ZMYM4, UTP6, MIS18BP1, TMPO, MGA, EEF2, DBN1, CDCA2, TRIM28, SNU13, CDCA5, DNTTIP2, RFC5, FOXK1, ARID1A, ABCF1, SLC25A13, BRAT1, EIF3D, RBM4, RRP12, SF3B1, EXOSC10, HNRNPLL, RIOX1, IK, AHCTF1, GAR1, TRAP1, SMC1A, NUP155, DDB1, YY1, RCC2, SENP1, SREK1, BRD1, RFC2, FANCD2, RAD50, UTP15, FYTTD1, EIF2S3, SYMPK, SRSF5, NIPBL, PAXBP1, SON, RPL22, RMI1, FASTKD2, MBNL1, PRKDC, DDX17, CMAS, SMC3, DHX8, SMC5, RPS29, GPATCH8, MAGEC1, HSP90AB1, QRICH1, NOM1, DHX36, NPM1, POLR1B, RPL8, CSNK2A2, TEX10, SNRNP200, WDR36, SAFB, KHSRP, NSUN5, ZNF512, MACROH2A1, HNRNPU, SMC4, TRIM33, RBM15B, UTP4, DDX24, FXR1, RPL35A, TFIP11, GNL2, AQR, CFL1, DDX56, RRP8, RPL10, FCF1, TONSL, POGZ, ESCO2, PSPC1, SRSF10, STAU2, BOP1, TUBB, KIF22, SF3A2, DNMT3A, RSL1D1, HNRNPM, HNRNPH2, NR2F2, EIF2AK2, CDC45, USP36, MLF2, U2SURP, POLR2C, MKI67, PRPF6, SPEN, AKAP8, NFIC, LUC7L3, DNAJC10, RPL32, PLK1, YTHDC1, DUSP11, WBP11, ZNF106, GNL3, DDX42, RPL18A, NOP2, RPL24, TGM2, ZNF318, RPL23, SF3A3, MED14, PTPN2, ABCF2, PRPF38B, DKC1, PRPF19, RNF216, AATF, CDK11B, HNRNPA3, SLC25A3, DHX15, MATR3, MYH9, CHAMP1, SP100, TINF2, SMARCB1, LRWD1, TRIM25, LIG3, HDAC2, ATR, AHDC1, NBN, ATP5F1A, LMNA, ACIN1, NOP58, PPM1D, SF1, DNAJA3, BPTF, RPS27L, NCAPG2, RBM28, TOP2A, EMG1, RTCB, TOP2B, RPL13, HNRNPK, BRCA1, PRAME, LRRC59, H1-2, RPL23A, HDAC1, NUDT21, NCOR2, CCAR2, RPL38, KIF18B, RING1, FANCI, TARDBP, WAPL, HP1BP3, ZNF384, ZNF207, RPL21, RPA3, PALLD, ZNF638, PPIG, SMARCA5, DHX30, GPATCH4, EIF4A1, NACC1, RBM10, DHX9, MCM3, DHX33, RPS12, NSD2, TMEM33, TAF5, DDX50, NSD3, NOSIP, DDX54, RMP64, FHL2, HNRNPUL2, PCBP1, DDB2, MYO1C, HNRNPA2B1, EHMT1, RFC4, TBL3, RPS2, VIRMA, PDS5A, EIF4G1, TUFM, FADS2, BLM, ATM, THRAP3, RECQL4, URB2, RRP7A, SRSF6, PRPF4, CSNK2A1, TOP1, SNRPD3, ADAR, U2AF1, TCOF1, CPSF2, WRN, RPS5, ANLN, EIF5B, ZNF644, ATAD2, RPS27, ALDH18A1, RPS7, LBR, ILF3, FLNB, PLEC, ESF1, THOC6, RBMX, TRA2B, PRDX1, FLNA, KIF4A, RLF, RPL7A, RPS3A, TPR, PPP1CB, GTF2H4, CTCF, BAZ1A, RNGTT, EZHIP, XRN2, RPL14, RPS17, GTF3C1, TSLIG3B, SMARCC1, DNAJA1, RCC1, SLC25A1, DCAF13, DDX27, SRRM2, PBRM1, UHRF2, RPS16, RBBP8, PPP1R10, DDX31, TLK2, RBM17, RPP30, HIRA, DGCR8, EEF1A1, WDHD1, PRPF31, RANBP2, PRPF8, SUZ12, RPL4, ERLIN1, SRSF7, DDX18, NOP56, DNMT1, MISP, ZMYM2, NOL11, PLRG1, ACTC1, MDC1, PPAN, NOL9, MYBBP1A, PDLIM7, SNRNP40, NGDN, SLC25A5, PUF60, PABPN1, EMD, CDC5L, USP3, RIF1, AURKB, EHMT2, STAU1, DPM1, DHX37, SRSF9, MCCC1, GTF3C5, RBM19, ERCC4, PARD3, MTREX, USP7, BARD1, RPL27A, SYNCRIP, UTP20, H1-10, KDM1A, HNRNPH3, HCFC1, RPL30, ALB, BRCA2, HADHA, KNL1, FLNC, PPIL2, AP2M1, USP42, FBXL18, YLPM1, TP53BP1, RPL13A, HNRNPA0, ZMYM3, EBNA1BP2, POLD1, KIF23, LARP7, NXF1, DDX21, IMP3, CBX2, NOL8, RPS10, MCM7, RALY, KPNA2, PIAS1, USP5, HSPA5, VIM, TAF15, MSH6, UTP3, RTF2, BCLAF1, RPF2, SERPINH1, RBM34, PHB2, TRIM27, TASOR2, SSRP1, NUP93, RPL3, HNRNPA1, NUP153, FANCM, HJURP, EXOSC2, KHDRBS1, TPX2, FMR1, BUB3, RACK1, NUP107, PHLDB2, EFTUD2, DDX6, RBM22, DDX3X, PHF3, GTF3C3, SMCHD1, ZNF281, RBM15, RPL28, RCL1, RRP1, PES1, MTA2, ZBTB20, RSF1, SMTN, TRMT1L, PARP1, AHNAK, SRRM1, ORC5, PML, UBR5, MRE11, SLC25A6, VRK2, RPS26, ZNF326, NOL10, PABPC1, SUN1, SF3A1, CEBPZ, SNRPE, ORC1, INTS4, SRSF3, RNMT, CDK12, SMC6, HLTF, RPL9, RPS3, STT3B, WDR46, ANXA2, HNRNPH1, UHRF1, SMN1, EEF1G, U2AF2, RPSA, KIF2C, SEPTIN9, HNRNPAB, H2AZ1, RBM14, DROSHA, CREBBP, WDR43, GATAD2B, COIL, SRRT, CHERP, MCM2, TCERG1, POLR1E, FN1, MBD3, H4C1, CAD, NOC2L, RPL12, ARID1B, WDR12, CELF1, WDR3, SMC2, RPL7L1, RPN1, DHX16, UTP18, CPSF1, RPS20, SNRPA1, TOPBP1, EED, LYAR, NOL7, RPL31, DDX51, FAU, HEATR1, SIN3A, HNRNPL, DDX47, ZFR, FUBP3, PDS5B, MCM5, ATP5F1B, NR2F6, PLOD1, RPA1, INTS11, ZC3H14, CCAR1, CPSF4, DIDO1, RPS8, MSH2, FUS, RBFOX2, RBM6, CENPV, DEK, PKP2, DHX40, NOP53, SNRPD2, NUP160, RUNX1, GTPBP4, CTC1, KPNA3, ERCC1, RPL15, RBM25, MASTL, ZNF827, PNN, SUPT16H, CBX3, DPF2, NR2C2, NUCLEOLIN, PCNA, PARN, RNF2, UTP14A, NUDT16L1, APOBEC3B, NUP205, TERF2IP, RPS13, FTSJ3, MED12, CSTF3, HNRNPC, KIF2A, RTRAF, PUM3, POLD3, NSA2, H2AX, RBBP4, ZNF217, GTF3C2, HNRNPUL1, CENPC, XRCC5, G3BP1, RPS6, PRPF40A, SRSF1, RPA2, NUP188, GAPDH, HSPA8, NAT10, MACROH2A2, CCNF, NOL6, TENT4B, BRIP1, PGAM5, TASOR, SETX, KNOP1, PTBP1, ACTN1, LENG8, H2AC11, LAS1L, CIT, RAN, ZC3H18, GLYR1, NKRF, H2BC12, EP400, RPL18, NSUN2, SLX4, DDX52, HACD3, SFPQ

Column: NIHMS954016-supplement-Sup_Table_1.xlsx-LFQ_Telo_143_IDs-Unnamed_2
Caption: been reported to be telomere-associated or otherwise linked to telomere function (Supplementary Fig. 4d, **Supplementary Tables 1**)
Genes (138): HMBOX1, CBX2, HACD3, POLR1B, AHDC1, SLX4, TRMT1L, DHX37, TERF2IP, SETX, POT1, PPM1D, GPATCH4, USP42, PPP1R10, RNF168, MGA, ZNF106, DDX31, TPX2, CDCA5, BRIP1, CTCF, DDX56, POLD3, PML, NOSIP, REXO4, NOL8, GNL2, NR2C2, ISG20L2, CDK11B, NSD2, RMI1, HP1BP3, ESF1, GNL3L, UBTF, ZNF644, NSUN2, BRCA2, KNOP1, USP5, CDC45, NR2F6, DHX33, LARP7, PHF3, POLE, TCOF1, MSL1, USP10, ATR, ESCO2, RRP8, RRP1, ZNF512, TLK2, FANCD2, CENPF, ZNF827, NR2F2, TOP1, YY1, NOP53, HJURP, CCNF, TINF2, TOP3A, PTPN2, MIS18BP1, WBP11, WDR46, BARD1, UTP6, ATAD5, GTPBP4, RECQL4, MASTL, RMP64, SENP3, TOPBP1, UHRF2, RRS1, FCF1, SP100, ERCC4, MAGEC1, RBM17, KRI1, ERCC1, PRPF38B, USP36, RNF216, TFIP11, DDB1, UTP18, ZNF148, NACC1, KNL1, RBBP8, WRN, CENPC, FANCM, EHMT2, RSF1, RPA2, EMG1, FANCI, DIDO1, KIFC1, PPAN, RBM34, BRCA1, RPA1, QRICH1, RNF20, SYMPK, SMARCAL1, SLX4IP, ARID1B, CBX5, WDHD1, CTC1, DROSHA, PIAS1, CHAMP1, LEMD2, NGDN, RBM28, WDR43, ZNF281, DEK, CBFB, KDM2A, RPA3, PPIG

Column: NIHMS954016-supplement-Sup_Table_6.xlsx-Figure_1-Figure_1b
Caption: data for all the graphical representations reported in the manuscript have been provided in **Supplementary Table 6**
Genes (906): NUP205, NCOR2, PLRG1, ETF1, WAPL, CDC5L, HNRNPF, POGZ, ACSL3, RPN1, DIDO1, ELAVL1, PRDX1, DHX30, RPS3A, RFC1, MAGEA4, DPF2, AHCTF1, HAT1, PRPF6, CAND1, PHF8, MSH2, SUN1, DOCK7, RRP7A, BPTF, UIMC1, GFPT1, DHX9, RBM22, MCCC1, H4C1, TEX10, MYH9, MED14, RPA1, NPM1, ATM, SEPTIN9, H2BC13, PABPC1, SF3B6, SF3A3, SLC25A11, SMU1, ATIC, POLR1E, GTF2H4, MLH1, ORC5, DCAF13, HNRNPAB, EMD, EIF3L, CTNNBL1, SMARCA4, TUBB, RPL15, PHGDH, LRRC59, BRAT1, SYNCRIP, SSRP1, KPNA3, RFC5, KIF2C, PSMD1, HLTF, ZBTB1, RAD54L2, WDR75, EMG1, UTP25, RPL5, CP, RPL24, SRRM2, NIFK, WDR36, BAZ1A, RPA3, TALDO1, DDX18, EIF2S3, MGA, DHRS2, NUP153, RPS18, CDC27, SUZ12, PPME1, RUVBL1, ATAD2, RLF, MIS18BP1, PSMC2, SUMO1, MCM3, DNMT1, EIF4A1, G3BP1, DDX17, TMEM33, RBM27, LMNB1, KHSRP, AP2M1, NSUN2, CCT8, RPS27A, EPB41L3, PC, FLNA, IMPDH2, GMPS, SNRPA1, NCAPG2, PFKL, ZBED5, LDHB, TFRC, TAGLN2, PLEC, RPS29, MIS18A, NUMA1, DDX24, NOC3L, GTF3C4, NIP7, SLX4, FXR1, SLTM, LIG3, MKI67, PSPC1, PSMC5, SRSF6, LMNB2, IPO7, RPS25, EEF1G, BMS1, OIP5, MTREX, CDC73, PBRM1, EXOSC2, RALY, TOP2A, DHCR7, RPL18, SEC11A, HCFC1, RPL10A, FLOT1, TPX2, ACTC1, NCAPG, RARS1, STN1, HUWE1, ANLN, TRIP12, PTPN2, PARP1, MYBBP1A, UBE2I, P4HB, KPNA1, SMC6, RUVBL2, SFPQ, SNRNP200, PRAME, MYL6, FTSJ3, CRYAB, SLC25A3, DAZAP1, DDX21, CUL4A, PRKDC, MTHFD1, UTP6, ESCO2, LAS1L, ZC3H14, RPS12, KIF18B, HSPA4, ADNP, SUPT16H, TERF1, DDX39B, RPS27, WDR18, NUP160, VCP, DNAJC13, ENO1, RIF1, SLC25A5, KIF20A, UTP20, TRIM25, EIF2S1, MTA2, MAGOHB, EFTUD2, METAP1, ASH1L, HSPA9, IARS1, MTHFD1L, FBXL18, EIF4G1, EIF3B, HJURP, SMARCA5, PAICS, ASH2L, FANCA, KDM1A, TPI1, PSMB6, API5, IK, KIF18A, POLR1A, HNRNPH3, CS, MED12, RPP30, EIF3A, PSMD3, RBM19, WDR12, YLPM1, PSMD8, NOP2, KDM5A, TRRAP, DPM1, PRPF8, CACYBP, HNRNPA3, MAGED2, DDX42, RBM4, DDB1, H2AC11, HEATR1, TOPBP1, UTP15, RPL38, PYCR1, HIRA, KIFC1, RBM39, SNRPD2, RIOX2, TLK2, RPS20, DDX1, NBN, DDX10, VIRMA, EEF2, HNRNPM, ILF3, CENPF, DDX46, PCNA, TOP2B, MCM2, SSB, SNRNP40, RPS9, RPS26, SMTN, ZNF644, XRN2, NOP16, NUP85, XPO1, NUP93, NOL10, RPL13, FNDC3B, ZNF384, CHORDC1, RPS16, HADHA, RPS13, SVIL, USP3, PFN1, TONSL, EEF1A1, HNRNPD, ZNF281, MCM5, XRCC5, RPL14, SF3B3, NOSIP, APOBEC3C, KDM2A, MED23, SMARCB1, RPL3, GNL3L, TSPYL2, MCM7, RPS15A, SMC2, STT3B, MACROH2A1, HNRNPA0, CMAS, TRIM33, NCAPD2, RPS11, ERCC2, SYMPK, PSMB3, ALDH18A1, RPL8, INTS1, ILF2, CCNF, GTF3C5, TINF2, DBN1, AP2B1, CBX3, CSTF1, SMC5, EXOSC3, TIAL1, SERPINH1, LARS1, SAFB, GTPBP4, TBL3, FHL2, HADHB, ORC1, RANBP2, RBM10, RPS24, DCAF1, ZNF512, RCC2, TSLIG3B, IQGAP1, EXOSC1, NDUFA9, ZFR, CAD, SUPT6H, NUP98, AHDC1, PSMA6, TASOR, HNRNPK, FADS2, AHCY, WDR43, DDX6, CLTC, RPL6, TTF2, MRPS34, FLII, CBFB, BRIP1, U2SURP, RPS19BP1, ZC3HAV1, RPL35A, INTS11, PYCR2, DHX8, RECQL5, PFKP, PRPF19, DYNLL1, SMC4, MRE11, CEBPZ, IPO4, RPL36, PABPN1, MCM6, ATAD5, ERCC4, VIM, RNF216, ABCD3, UBA1, USP39, HSD17B11, ZC3H11A, FYTTD1, RUNX1, POT1, CNN3, PWP2, RTF2, LMNA, LBR, GEMIN4, LEMD2, CTNNB1, PCID2, DHX38, DNTTIP2, TPT1, TARDBP, RTRAF, FOXK1, GPI, PMS2, BUB3, UHRF1, NSUN5, KPNA2, SLC2A1, SUPT5H, CAPRIN1, U2AF2, TOP3A, NMNAT1, IMP3, RPA2, DDOST, MBNL1, EIF3E, NONO, PDCD6IP, ATR, FANCD2, USP5, POLE, ASPM, EP400, NUCLEOLIN, HSPA1A, MYO1B, WDR3, NOL11, PDS5A, RRP12, SETD2, FSCN1, NOVA2, PRC1, RBM14, POLR1C, RBM25, POLD1, RPL4, BRCA1, USP36, RPL13A, RPL35, WDR46, NES, CCT2, CIT, TSLIG3A, ZMYM1, RPS4X, SETX, AURKB, PDIA6, RPL30, DIMT1, COPA, STT3A, CHD4, POLR1B, SNRPD1, CSNK2A1, SEPTIN7, NACC1, SNRPD3, TENT4B, COIL, GTF3C3, SON, WRN, NAT10, GDI2, PRDX2, ERCC1, FABP5, PPIB, KIF4A, DNAJA1, SLC16A1, KPNB1, TOE1, PALLD, PHIP, POLR2A, HNRNPR, CDK1, NOL6, UPF1, MSH6, HNRNPU, QRICH1, HNRNPUL2, MAGT1, TAF2, EHMT2, PSMD6, SRPRB, DDX5, EIF2AK2, HSPA8, SNRNP70, DDX54, DHX33, KIF2A, ESYT1, SLC25A13, ZMYM2, INTS4, SGO2, NSA2, RPS3, RPL22, NUP188, POLDIP3, HNRNPH1, URB1, BOP1, RPL10, APEX1, RBM17, PKP2, RAB35, RPL12, TASOR2, NFIC, GTF3C1, NAP1L1, CCAR1, RECQL4, PHB1, NUP88, BLM, TEAD1, RPL23, GAR1, HMBOX1, RFC3, IFI16, CORO1C, DNAJA3, NUP155, FUBP1, SRSF1, BRIX1, MAGEB2, ARF3, TGM2, GSTP1, YES1, UBE2S, EIF5A, ALDOA, PKM, CCT4, HNRNPUL1, NR2F2, NKRF, UTP4, GRWD1, FEN1, FRMD6, DHX37, RBBP8, PUF60, LTN1, SMC3, RPS2, FANCI, NUP133, AQR, RPS6KA4, SMARCA1, VRK2, TAGLN, SND1, ZBTB20, TPM3, RCL1, RPL27, PPP2R1A, TRIM28, PRMT1, EXOSC10, NSD2, PELP1, NOC2L, PDLIM7, CDCA2, CPSF7, SMC1A, NAB1, RBM12B, IMP4, PHLDB2, RPL7A, H3C1, ZNF185, DHX36, TCERG1, GAPDH, RPL31, SEC61A1, PDLIM4, PDCD11, DDX51, SMARCAL1, RNGTT, KNL1, TAF15, TRMT112, THOC2, RPS14, UTP3, HNRNPDL, FLNC, CRNKL1, ERCC3, RSL1D1, TUFM, INTS5, TP53BP1, KAT7, NUDT21, PSMC1, PSMD11, NAB2, CCT3, SPTBN1, SMPD4, RING1, RMP64, CHERP, RNH1, RBM15, NOP56, RAD50, RPL7, CSNK2A2, HNRNPL, JUP, TUBA3C, PARP2, RFC4, CKAP5, PTBP1, GCN1, SLC25A10, HSP90AB1, PHB2, PES1, ZMYM3, TERF2, WDR74, PGAM1, RPN2, SLC25A1, CPSF4, CPSF3, AATF, HDAC2, DDX3X, PIAS1, CSNK1A1, PLK1, RTCB, UTP11, TCP1, KRI1, SEH1L, DHX15, PSMD2, DDX27, TARS1, THBS1, VDAC2, ZNF827, SNRPF, FANCM, CSE1L, RPSA, UTP18, NGDN, RRP9, RNF20, CSTF3, CBX8, PRPF31, RBBP4, IPO5, ANAPC1, HNRNPA2B1, SRRT, CAPZB, UTP14A, KIF23, GNAI2, CHTF18, BARD1, RPF2, BAG2, SNRPB, ABCF1, CAPZA1, NCAPD3, SRBD1, ETV6, NUDT16L1, MISP, DDX49, MLF2, GLYR1, LDHA, HNRNPA1, NXF1, SIPA1L1, RBM15B, NSD3, SP100, PARN, PML, RPL27A, ERLIN1, PSMD12, FUBP3, CCAR2, COL1A1, RAN, RFC2, CPSF1, SRSF9, DRG1, TRMT1L, RBMX, APOBEC3B, NOL9, SRSF7, MAK16, CLIC1, CYB5R3, THOC6, BRCA2, RPS17, NUP107, NCBP1, NME2, SUGP2, PRPF4, AKAP8, PRDX5, ANXA7, EZHIP, DUT, HNRNPLL, BAZ1B, RPS6, CFL1, GTF2I, ANXA5, NSD1, RPS7, ADAR, MCM10, CTC1, ZNF326, TYMS, RPL17, DHX40, EIF4A3, RCC1, NOP58, URB2, ACLY, SNRPE, PCBP2, GNL3, FUS, KHDRBS1, G6PD, ACTN1, PAPOLG, ACACA, VAPA, KIDINS220, MATR3, MDH1, ATP5F1A, RNMT, TICRR, YWHAZ, RPL28, POLA1, RPL7L1, TPR, NQO1, MYO1C, SFXN3, RACGAP1, OGT, WDHD1, FADS1, ZNF106, FAR1, FN1, GTF2H1, ARF4, SMCHD1, CAP1, CENPB, UBR5, RPL11, RBM28, XRCC6, ZNF638, PCBP1, TRIM27, RPL9, UBTF, NAA40, RECQL, PPIA, TLN1, RPL32, DDX52, PGD, PGAM5, DYNC1H1, ZMYM4, RACK1, SF3B1, CENPV, RPL23A, RMI1, SF3A1, MDN1, RPL18A, PUM3, HSPA5, MCM4, DDX50, RPL34, CPQ, FBL, FASN, RIOX1, DIS3, HNRNPC, DHX16, SLX4IP, RPL21, USP7, BRD1, DDX47, CCT6A, EIF2A, LRPPRC, AAAS, HSPB1, GTF3C2, SPTAN1, C3orf38, TERF2IP, PHF3, CPSF2, PGK1, PSMD13, RPS8, RRP1B, DDX20, SNU13, POLR2B, ANXA1, IGF2BP2, DDX56, LRWD1, SIN3A, RPLP0, EIF3D, ANXA2, KIF22, AHNAK

Column: NIHMS954016-supplement-Sup_Table_6.xlsx-Figure_1-Figure_1c
Caption: data for all the graphical representations reported in the manuscript have been provided in **Supplementary Table 6**
Genes (55): NAB1, ZBTB20, BLM, SGO2, RACGAP1, RPA2, FANCI, PML, RNF216, SLX4IP, PRC1, ATR, LEMD2, STN1, ZNF827, TONSL, RMI1, PIAS1, FANCA, TERF1, SLX4, MCM10, RPA1, SMARCAL1, RAD50, ERCC4, FANCD2, TRIM27, SP100, ACD, BRIP1, CCNF, FANCM, POT1, NAB2, TERF2IP, DCLRE1B, BARD1, TOPBP1, MRE11, PDCD6IP, TINF2, WRN, CTC1, NBN, NACC1, HMBOX1, RBBP8, ERCC1, NR2F2, SMC5, RPA3, TERF2, TOP3A, BRCA1

Column: NIHMS954016-supplement-Sup_Table_6.xlsx-Figure_1-Unnamed_9
Caption: data for all the graphical representations reported in the manuscript have been provided in **Supplementary Table 6**
Genes (267): KIF4A, CCNT1, PMS2, PQBP1, MED6, IMP4, NKRF, RRP12, PRDX2, MDC1, MSH2, RAD21, PAF1, HDGF, UTP3, CCAR1, E2F6, SMC2, BEND7, H1-10, MYC, CENPC, CBX5, DMAP1, TERF2, TCL1A, CBX8, XRCC5, CUX1, PCNA, HMGN4, EIF3J, MTA1, RTF1, RBBP6, POGZ, XRN2, MEF2D, DDX55, CWF19L1, THOC2, SMC1A, SRP14, EP400, ZMYM2, RPRD2, THYN1, ELOA, HDAC2, GSDMA, CCNT2, RCC1, AATF, DDX50, PSIP1, ZFP91, CARF, RBBP4, KIF2C, RREB1, RFX5, PML, TNKS, CTBP2, CDC42, SUGP2, AFF4, CEBPZ, UBN2, PPWD1, RAD18, BLM, THOC7, STAG1, SMARCB1, RFC1, SYMPK, KRI1, RAN, CCNK, ACTN4, ERH, PDCD11, BUD31, TINF2, DDX18, PDS5A, MCM10, CSTF2, MAX, ARID2, U2SURP, FRG1, HMGB2, ORC3, UBN1, ESF1, EIF3E, MATR3, RRP15, TRIM28, CRIP2, CDCA5, PRCC, ZMYM3, RFC5, API5, SET, LIN54, REXO4, ACD, RSF1, CENPI, CDK12, PRKDC, HMGN2, MLH1, PPIL2, NIPBL, MAGOHB, KIFC1, PTBP1, SAFB2, SMNDC1, RP9, BPTF, XRCC6, SLX4, ITGAM, RCL1, CHD3, TOP2B, H2AZ1, PIAS4, INTS12, RSBN1, SART3, ILK, H1-0, PHF10, PHF6, ALYREF, CCDC59, PRDX1, CDC23, SUMO4, POLR1E, BRIP1, KMT2A, POLH, BLMH, KRR1, PPIL4, EHMT1, MED1, MBD3, SYNE1, MECP2, CHD1, ERCC4, LRIF1, TCF20, NBN, NOSIP, KDM2A, CBX2, POLDIP3, MPHOSPH10, XRCC1, PHF14, PARN, NELFE, CNN1, ATAD2, APEX1, UBE2I, SNRPD3, BUB3, CSNK2B, RFC3, NSD2, PDS5B, GNL3, APOD, MCM4, POF1B, CTR9, ATF1, SRCAP, BUD13, CDC73, DEK, FNBP4, TBL3, MAK16, BRD4, RFC2, CENPT, HMGA1, DKC1, KAT7, CDYL, BRCA1, MCM7, SMC4, CEBPB, SMTN, LEMD3, WIZ, TOP2A, BAZ2B, RCC2, CENPV, PHF3, MSH6, SETX, PHB1, RIF1, ERCC1, HMGB3, HNRNPF, LMNB2, MCM6, TEX10, CHAF1A, MCM3, EIF3M, KIF23, CBX1, BBX, AZGP1, SERPINA3, PA2G4, WBP11, ZMYM4, CDK2, NSD3, BAZ1A, RIOX2, CHD7, MYL6, CDK8, SNW1, TRIP12, RAD50, KNOP1, CDCA2, TERF1, MRE11, EIF3H, ATF3, ATAD5, GGCT, UIMC1, SPTLC2, SLTM, PINX1, TOP1, PARP1, MEAF6, FEN1, SPEN, KIN, HJURP, TCEA1, SCML2, MYSM1

Column: NIHMS954016-supplement-Sup_Table_6.xlsx-Figure_1-Figure_1d
Caption: data for all the graphical representations reported in the manuscript have been provided in **Supplementary Table 6**
Genes (17): ERCC4, TERF2, TERF1, HMBOX1, POT1, TERF2IP, NBN, TINF2, RAD50, DCLRE1B, ERCC1, SLX4, BRIP1, SLX4IP, PML, MRE11, BLM

Column: NIHMS954016-supplement-Sup_Table_6.xlsx-Supplementary_Figure_9-Unnamed_2
Caption: data for all the graphical representations reported in the manuscript have been provided in **Supplementary Table 6**
Genes (87): NCAPD2, MCM3, CCDC71L, LRIF1, CENPU, WDHD1, NPM3, LBR, PARP1, VRK1, STAG2, KDM2A, DSN1, LMAN1, AHCTF1, HMGB3, MCM6, PRIM1, CENPM, LMNA, TOP2B, BAZ1B, RPA2, H2BC1, TMPO, SSR4, CBX1, NASP, MCM5, C19orf53, TOP2A, CENPP, BIRC5, CENPN, CDCA8, RIF1, CENPH, PLK1, FN1, CENPQ, HMGB2, CENPO, SPCS2, RAD18, RPA3, CENPB, TOR1AIP1, RPS29, ATAD2, ZNF512, APEX1, LMNB1, SMCHD1, BANF1, CENPI, FBL, MCM7, TPX2, CENPV, EMD, CHADL, RPA1, DNMT1, MCM2, FANCI, H1-5, CENPK, SUN2, INCENP, RPL38, LMNB2, RCC2, MDC1, RBBP7, FANCD2, NAT10, MCM4, SSRP1, NUSAP1, AURKB, CMAS, CENPT, CBX5, POLD1, ITGB3BP, MKI67, CENPC

Column: NIHMS954016-supplement-Sup_Table_5.xlsx-Reported_canonical_Cen_Proteins-Protein_Name
Caption: proteins indicated by blue dots (with identities provided) were previously defined as either centromere-associated (**Supplementary Table 5**)
Genes (29): CENPC, ITGB3BP, NDC80, CENPM, CENPO, INCENP, CENPQ, ATR, MIS18BP1, CENPH, KNL1, CENPP, CENPV, CENPW, CENPA, NSL1, CENPB, CENPN, LRIF1, CENPT, FANCM, DSN1, HJURP, CENPI, CENPL, PMF1, MIS12, CENPK, CENPE
